Paper: PMC12630344
Source: Rummagene, which extracts columns of genes from supplementary tables. Genes are given as human symbols even where the study used another organism, and not in the table's order.

Column: BLOODA_ADV-2025-016898-mmc1.pdf-1-REACTOME_IMMUNE_SYSTEM
Genes (20): VNN1, CCND1, CD93, FYB1, HAVCR2, CTSH, CD34, F13A1, SLA, SLA2, MPO, SPTBN2, IL33R, SERPINB1, RAB27A, NLRC4, SIGLEC15, IGLL1, ADGRG1, FCGR1A

Column: BLOODA_ADV-2025-016898-mmc1.pdf-1-Unnamed_2
Genes (10): IL4R, SIGLEC6, MMP2, CXCL8, RSAD2, SH3RF1, SACK1F, CDKN1A, SOS1, MALT1

Column: BLOODA_ADV-2025-016898-mmc1.pdf-12-Unnamed_5
Genes (12): CDK1, PCNA, PRMT5, BRWD1, HDAC1, DOT1L, CHD4, HDAC2, POLR2A, RIOX2, BRD4, KDM1A

Column: BLOODA_ADV-2025-016898-mmc1.pdf-12-Unnamed_6
Genes (12): RIOX1, PRMT3, KDM5D, NCOA2, KDM5C, RAD54L2, KDM4D, HDAC8, JARID2, KMT2B, CHD7, CARM1

Column: BLOODA_ADV-2025-016898-mmc1.pdf-14-Unnamed_1
Genes (13): KAT2A, SMARCAD1, NCOA3, HDAC3, BAZ2B, NSD2, SIRT1, NCOA1, SRCAP, KMT2A, KDM3A, SETD5, KDM4A
